Paper: PMC5342018
Gene lists read by software from the paper's tables and supplementary files (Rummagene). Names were converted to human gene symbols, whatever the organism studied; row order is not kept.

Column: oncotarget-07-73845-s006.xlsx-Sheet1-Gene
Caption: annotated as targets of that transcription factor in TRANSFAC [29] professional database (version 2014.1, **Dataset 5**)
Genes (1483): UBE2I, ISG20, SYN1, HLA-A, NRP1, KSR1, PSEN2, DLK2, GCLC, DCK, OPRD1, HAP1, P2RY2, HLA-B, NTRK2, GCA, CD274, CRY1, OXT, CADM1, TNK1, IGF2BP2, TNNI3, CSF2, ALOX5, DSC1, COL5A2, TAGLN, MYL1, PTP4A1, PERP, NOD2, MAP3K5, MARCKS, SLC22A5, MPP2, ANG, LCK, EIF6, RARA, TIMP3, RARB, CD2AP, TIMP1, TNF, CXCL16, LYN, FAM3B, SNCG, IL7, COL4A2, APOD, ING2, NQO2, PRODH2, GSTA1, HTT, TANK, COX7B, ACAT2, ACOX2, UGDH, PGAM2, TOP1, SLC6A2, FBP1, STMN1, PLCD1, SERPINB2, ICAM1, IRF7, INSR, UGT8, APOM, SMARCA1, LCN2, CENPW, HSP90AA1, HLA-C, TNFSF9, SCG5, LGALS3, WNT5B, MERTK, HMOX1, UBE2M, SULT1A1, FOLR1, LRP1, ENO2, AIM2, LAMA3, HSD17B8, CKLF, APRT, POT1, TEP1, CYP2S1, ANXA1, BID, AKR1C2, SPRR3, GLCE, CDK5, PPARA, IGF1R, PRKCD, SLC26A6, MME, PROM1, RAG1, UCN2, SLC30A1, TGFBI, CSF1, PPARG, PITX1, FOXA2, FANCC, COL3A1, IKBKE, PCDH19, XBP1, FOS, CXCL2, SMAD3, INPPL1, RRM2, DKK1, TOP2A, PSEN1, MMP28, BLNK, PLA2G7, TRPV6, TLR4, IER3IP1, SLC1A5, PSRC1, ENO1, KITLG, IGFBP3, RBL1, OLFM4, PPARGC1B, EIF2A, PI3, RPS6KA6, MMP14, SOX2, ACLY, TFPI2, RAF1, HSPG2, CSRP1, MUC4, GLS2, CSF3, NOP2, CD86, ADIPOR1, DFFB, ITGA2, TXNIP, ELMO3, FUT4, PPP1R15A, CFH, AXL, FDX1, LTB4R, LAMB2, PPP1R13L, ROR1, GDA, NEFL, IFI6, EPHX2, ENOX1, ATP6AP2, CHMP4C, TLR2, HNF1B, CLU, IL1RN, FUS, SCGB3A2, ABCA7, HMGCS1, BRD3, TP53, PBX1, BCL2L1, ADM, ADRB1, IVL, RND2, PIM1, KCNJ2, NOCT, PREX1, SELENOP, ACE2, ANXA9, CCND2, CYP11A1, CTF1, PENK, DHFR, ELF3, ST6GAL1, CTSO, IKBKB, JUN, TGM4, PTDSS1, NEU1, GPNMB, ALMS1, DDB2, CTSE, LASP1, PRDX3, MGAT2, TRIM22, POLI, BIK, EFNA4, ALDOC, CCN5, SCN2A, CDK1, SLC23A2, HSD17B7, ERAP2, C1R, SPRY2, MAFB, CLN3, LUM, CXCL11, TM7SF2, POLK, TNIP1, EPHB2, CYP27B1, COL4A4, H1-0, GK, CDC45, GNAS, ITGAM, KRT6B, IL22RA1, SREBF1, TGFB2, IL6ST, GABBR1, AQP5, PCYT2, PIK3R1, HHEX, KCNMB1, VAMP7, SMAD6, OLR1, SOST, SALL4, SYTL1, GCH1, NR2C2, SLK, ETS2, DNM1, GOT1, C1QTNF3, CDKN2C, TPSAB1, NGB, BIRC7, GDF15, AHR, NEK2, KRT10, IGFBP2, MVP, THRB, NR2F2, FLI1, HAS2, COX4I1, LIMD1, NDRG2, CRYAB, PML, CBR1, CFB, LHB, BET1, NFAT5, PCNA, GABPB1, EBF1, PTPRO, SLC8A1, CNTFR, LYPD3, SLC7A1, NPDC1, MMP13, SLC44A1, CCN1, DLC1, BCAS3, MXI1, MPI, PLAGL1, BUB1B, DLX2, JAK3, BNIP3, AGGF1, ROBO1, RRM1, CHEK1, ABCG2, UTP3, FKBP5, KLF4, GRK5, IL21R, PPARGC1A, BIRC2, OSTM1, RLIM, MAT2A, CDC73, ATP6V0D2, PTGES, SPRR1B, SMAD7, SLC19A2, SCT, PCDHA3, TGFA, ATP2C1, GADD45G, NID1, ZMYND10, GLRB, GRB10, PTEN, PLA2G2A, GSTM2, GAST, APOA4, WNT7B, KRT16, ABCA1, LDHC, MCM2, ABCC2, PER1, TNFRSF11B, BOLA2, ALDH1A1, ATP2A2, RPS24, IFITM3, PARP1, H1-2, CASP7, SLC27A5, CYC1, MYCN, MTAP, CDKN2D, FBLN1, LPIN1, EBAG9, HSPH1, CAV1, FOXN1, G6PD, SSRP1, HRAS, SP110, POU4F1, SPRY4, MEIS1, SELP, HMBS, EDIL3, NEDD9, ATRIP, ZNF202, IDO1, CXCL1, CAD, PAX7, ATXN3, TEC, SKP2, CCNG2, SURF1, HDAC8, IL23A, SRD5A1, HELLS, CDK5R1, CCL27, ADCY3, MST1, CHRNA5, SARS2, PAICS, TRIM61, WNT1, SOCS2, NCOA2, PODXL, BRCA2, ITM2B, CD1D, MSH2, PRNP, ACAT1, ACSS2, ZNF225, PSMB10, TGM1, RAB27A, MMP10, CCT8, OPTN, SOX18, IL7R, CYBA, CDH13, CCT6A, PLOD2, PDGFD, CDC25C, MST1R, TFAM, SMAP1, GZMB, SP4, CYP4F2, RAD51, GPAM, TPI1, SMARCA5, RPSA, FHL1, SPIN3, CEBPA, GPD2, XAF1, PRDM1, F7, SPOCK1, ASPH, RCN1, GSS, CD59, TFB1M, MC1R, SAT2, PADI3, PKP1, PLTP, JAG1, APOBEC3G, TP63, BCL2L2, GBP1, KRT1, TJP1, CDKN1B, CYCS, UCP2, IFIT2, CCNB1, ALDH1A2, SIX2, KLF5, NKX3-1, MEF2C, HLA-DRA, MCPH1, IFI35, GPX2, HOXD9, EI24, IL11, RCN2, RDM1, CALR, MFSD2A, HPGD, CDC25B, EHHADH, BDKRB2, ACSL3, CLTRN, SMAD5, CCNC, DBF4, CSNK1A1, HK2, IL6, RETREG3, PIP5K1A, CDKN1A, DRG1, PTGIR, H3C10, NFKBIB, GSN, MCAM, NRP2, NOD1, ACE, NQO1, MYOM2, PASK, TGFB1, SKA3, CTH, PES1, IRF6, NTF3, H3C6, CCNG1, TRMT2A, HSPA4L, FH, GGCT, PPID, DEAF1, ZNF268, TSHB, MYBL1, LAMC1, WRN, NR4A2, SOX4, LMO4, DOK7, BDKRB1, LMNB2, ITGA4, SERPINB5, IL13RA2, TGFBR3, PA2G4, IL12A, DLX6, MAT1A, ASS1, MRPS12, GCLM, ENPP1, S100P, ZFP42, LAMB1, PLK2, SLC9A1, SERPINB7, TFAP2C, UGT1A1, LAMC2, GATA2, ITGA5, BMP4, BLVRA, ALDH3A1, CALB1, BRD7, DDIT4, DDIT3, PMAIP1, GATA6, PARG, RHOB, BIRC5, DUOX2, ZNF300, TGM2, ID3, GLI1, ME1, YEATS4, RAB17, FYN, UTRN, MMP7, LIF, SIN3A, PTPA, CD79A, CDKN2A, MSX2, TEAD1, DUSP4, NFIL3, PTPRZ1, CST3, RAD9A, GPR143, SIM2, PTH1R, BCL6, NOLC1, CLDN1, ME2, TNFSF10, NOS1, PBK, SLC16A1, HCN3, TNNI3K, POLE2, LOXL4, PNPLA2, ESRRA, CDK6, STAT3, GINS4, VEGFA, ARIH2, CXCL9, PSENEN, PTGS1, EDN1, CSTA, JPT1, SUV39H2, IL33R, B4GALT5, SIX5, HSPA2, SPARC, CFDP1, FOXD1, SRPX, COL9A2, RPS16, PTHLH, ADAMTS1, MDK, MLYCD, IFNGR2, EGR3, IRS1, IL1B, SLC22A4, HSP90AB1, H2AC17, DNM1L, PRDX5, CYP1B1, PMEPA1, SNAI2, JUNB, TNC, MAMLD1, TBX3, EPHA2, SLC1A3, ST3GAL5, FAR2, RGS2, HOXC8, GJA1, B4GALT1, IRS2, CYP2J2, VEGFC, FHL2, ARL4C, CTSS, LEF1, CHUK, CREM, TAF12, IL1A, CIRBP, ZP2, SFN, IRF3, KRT19, OAZ3, FUT1, EGLN1, MAP2, THBD, SERPINH1, ATF6, UTP20, CDH1, ITGAV, FGF1, SLC2A1, IP6K2, ACP5, PPOX, CCNE1, PROS1, PPP2R1A, NAB2, AKR1C3, BIRC3, ITGA1, CDC20, PTPN6, MIXL1, PRKCA, IRF8, E2F1, MCL1, F12, VIPR1, DAG1, L1CAM, ARRB1, ATP7A, C3, PLAT, DAPK1, BAX, PDE9A, SESN1, ACTA2, ZNF350, BAIAP2, IL1R1, TRH, LCP1, SMARCA2, NFKB2, KRAS, HMMR, RAB3A, SLPI, DSP, CCT5, RND3, GRHL2, DLX1, PSMB9, ATM, CCL7, F8, HRK, PLK1, HSD11B1, COL5A3, PAK3, FOXA1, SOCS3, ZFP36, VSNL1, NUPR1, BMP7, SLC2A3, AKR1C1, SDHB, INHBB, SGPL1, PDZK1, CFD, ETV4, HSD17B11, CSF3R, BHLHE40, EXO1, PTK2, PHGDH, CRYBA4, ACSL1, SKIL, SQSTM1, PAFAH1B1, NOP16, FGFR2, PDK4, CCL20, MTHFR, LMO1, KCNQ5, RCHY1, RUNX2, CDK4, ZNF267, VWF, HSD17B2, GLRX, EGFR, ALAS1, PLD2, BBS4, RXRB, PHB1, SPAST, SLAMF7, PLD1, MYD88, E2F4, LTB, ZNF143, SIVA1, ELK4, KLF8, CYP26A1, SELL, YAP1, OCLN, TRPC1, UBE2D3, CAPNS1, LNPEP, LIPH, CCL26, NPM1, SPIN1, CTCF, CXCR2, WEE1, BACH1, EOMES, CXCL5, NUSAP1, ANKRD1, CCNA1, FDFT1, NCF2, CBX5, SRD5A3, NF1, ID1, ABCG1, IER3, SLC38A2, LIFR, CCND3, P2RX4, DGAT1, PITPNA, CCL5, TUBA1B, DHCR24, S100A6, KRT14, SELENOW, MYO5A, HSPB1, MYBL2, OVOL2, DICER1, CASP6, CD14, MKI67, CDC6, INHBA, SUGT1, TET2, VIM, NOTCH2, BOP1, IRF2, CRABP2, GINS1, SALL2, EIF2S1, ELF4, SCARB1, BTK, CLDN7, GAD1, HTR1D, MAP3K12, H2AC15, PRKCH, SERPINI1, IFT20, CTSB, PPBP, CYP24A1, EGR1, DNASE1, ADA, STK39, RAPGEF6, TK1, SERPINE2, GLTP, PROC, SCP2, IL2RB, GADD45A, COL5A1, PLAAT4, FN1, PLAU, TNFRSF1A, TTF1, RORA, SMARCA4, HDAC4, ROBO4, CENPH, CLDN2, BLMH, PNRC2, CCNA2, ERI1, KCNQ3, PPP1R3C, SAT1, PRKACA, TTR, SLC31A1, LPP, KLF3, ALDH2, AR, TFAP2A, FCER2, APP, AURKA, CALD1, SCD, BCL2L10, GAS6, ADAM10, BCL2, ERBB2, DNASE2, PYCARD, TLR3, LDHA, CEBPB, PC, CASP1, KAT2B, NR1H3, INSIG2, BACE1, CEACAM6, NRF1, KRT4, SPIN4, CEL, SPN, POLQ, KEAP1, NGF, SLC3A2, FAS, SIRT3, EIF4E, ADRB2, CYP4F3, KLK6, GABPA, DIRAS3, DSC2, FCGRT, TOR1A, NAMPT, COL12A1, IL32, EPOR, MAN2B1, IDH1, CDH5, CBR3, CBS, PTAFR, XYLT2, CELF1, FILIP1L, TFDP1, GRN, DNMT3B, IMPDH2, EPHX1, ALCAM, THRA, PDGFC, NFKBIA, SH3RF1, CRBN, CD320, EFNB2, RARRES2, FOSL2, FOSB, LAP3, CD46, RIOX2, RB1, ADAMTS16, PELO, MUC2, CTLA4, PLPPR4, MOS, MACROD1, IRF1, GFI1, RARG, PROCR, PLAUR, CD47, MYC, PDPN, KCNK5, RRAS2, RPGR, MMP9, RGS4, GADD45B, TGFBR2, PPAT, KCNMA1, WNT4, HLA-DQB1, F2R, EPCAM, MCM3, TP53INP1, ABCB6, ALDOA, HSD17B1, SCGB1A1, SHBG, BHLHE41, SLC5A6, DEF6, SF1, MYH7, AURKB, CYP4B1, RYR2, CPS1, RFX2, FBXO15, MGAT5, FAAH, SERPINE1, SYTL4, ATP7B, TUBB2A, CASP4, ACTG2, YWHAE, MYBBP1A, CCL2, KRT18, TXLNG, SURF2, FBXO32, PGD, KATNB1, ATF4, CCT3, PFKL, BMPR2, DUSP16, TNFRSF1B, DBH, IL18, IGFBP6, SLC5A3, FTH1, TNFAIP3, PRF1, FGFR3, TFB2M, ERBB3, SPHK1, IL6R, IER2, ATP1B1, DLX3, EIF2AK2, PITX2, COL7A1, BTN3A3, ASNS, BTG2, PTPN13, COMP, TAP1, TIMP2, TERF2, MT2A, DSC3, SRA1, PRODH, HIF1A, BDNF, OAS1, INSIG1, CITED2, E2F5, FTO, GGT1, CCT7, DKKL1, PIK3CA, LAPTM4B, ICAM3, ZHX1, PREPL, TNFRSF14, BAK1, H2AX, PCSK9, TNFSF15, CCT4, XDH, NR1D2, CPN1, FOXL1, FOSL1, RELB, DTL, HMGA1, RLF, F3, PLA2G4A, CCN2, CAT, SKI, EGR2, OVGP1, ZMAT3, S100A2, CYP2E1, FMR1, PTTG1, CD2, CD53, TNFRSF10A, CDKN2B, CASP3, MMP1, VLDLR, GJB2, CA9, HLA-E, PVR, CPT1A, DDX18, AGR2, SCO1, NKX6-1, PLIN2, CKB, EPAS1, SGK1, LETMD1, TLR1, PEA15, SLC25A27, CTSD, CDK2, SOCS1, HSF2, HOXB2, PAN3, WARS1, CCK, PPP2CA, ATF3, KLF16, ZC3H12A, NPPB, RAB20, SULT1E1, COL6A1, FANCB, TICAM1, NR0B2, PPP2R3A, ADAM23, CD83, GMFB, ADSL, TSC22D3, TYMS, ADD1, ETS1, DBP, NDN, BMP2, TCF7L1, HOXB7, CMC1, IFI16, THBS1, ATP2B1, SLC9A2, CES2, GNAI1, HFE, PKP2, CNP, FOXE3, GUCY1A1, CD44, P4HA1, CYB5A, UPP1, OGG1, DST, DSPP, RPS15A, CD82, FOXM1, CAPRIN1, VPS53, GGH, STK11, FLG, SH3BP2, PNRC1, ACACA, SFTPB, ACACB, STAT4, MITF, SLC5A1, GNAQ, MYH10, SMPDL3A, NLRP1, RAB3IP, HMGCR, ABCC3, HBM, CCT2, IRF9, GABPB2, NFATC1, TSLP, SLC25A19, LIPA, SUB1, TCIRG1, LGALS1, CIDEA, NHP2, FGF2, KDM5B, ELAVL1, CDC25A, ACVR2A, HES1, HSPA5, HMGA2, USP18, DLX5, MYB, MYH11, C4BPB, PGK1, CEBPD, PTGER4, EEF1A1, SOX9, ASAH1, FXN, TWIST1, GPRC5A, TALDO1, UCHL1, RCAN1, MTCP1, CYP1A1, SLC19A1, DHCR7, PSIP1, SLCO1B3, MYL9, GSTP1, WARS2, ATF2, MAOA, CPNE2, LOX, GTF2F2, RBL2, S100A9, FSHR, SLC46A1, PLAC1, BCL2A1, GAA, ACP3, ERBIN, MAF, KRT8, TAPBP, TFRC, SMTN, CXCL10, PLXNB3, MAT2B, CRIP1, HOXB1, PADI1, GPX1, BAG1, ABCC10, PFKFB3, MXD3, CGN, FOXO1, SOAT1, SLC35C1, CTSK, TOMM34, APCDD1, PGP, MTA2, UNG, PRKRA, DNAJB4, CAMK2A, NOXO1, FGFBP1, ID2, HOXC4, DPAGT1, COL4A1, LPCAT3, MYH9, BMAL1, CD8A, CXCL8, CR1, NHERF1, NR4A1, B2M, CPOX, JUP, ISG15, MMP12, MGMT, PRSS8, MGAT1, NET1, KCTD13, UBE2B, DMD, GATA3, SLC39A4, GIP, COL1A1, CPT2, RAB25, NOTCH1, HBEGF, CDH2, SLC16A3, NDRG1, HSD11B2, MUC1, GLA, LDLR, YY1, BBOX1, ITGB8, SLC25A20, SDC4, MET, TRAPPC3, FBLN5, S100A4, MICA, PFKM, MCM7, GPX4, TYMP, CERK, BCL10, GFPT1, E2F3, NT5E, DMBT1, THOP1, TNFSF13, LFNG, ITGA6, SLC27A1, RCOR1, FURIN, TOMM70, SLC6A6, STMN3, TREX1, ESM1, FDPS, PDGFB, SAV1, ID4, ADAR, BCL2L11, SNCA, PTN, NAF1, HRH1, ITGB5, CIDEC, GRIP1, PRKAR2B, NGFR, LRP4, RSAD2, EGLN3, SPRR1A, NR3C1, TCF3, DAP, UHMK1, LIPG, GLI3, C1QBP, HPSE, PIM2, ATF5, CHGA, RRAS, SLC20A1, SP5, MSX1, FGFR4, RLN2, TXN, DNMT1, USP10, MPZ, FOXO3, CTNNAL1, PSAP, ITGA3, ABL1, EPHA4, CCL19, CEBPZ, IL4R, NAT1, EREG, ALAD, LGALS3BP, AFAP1L1, CYGB, REL, HLA-G, ODC1, PAOX, PGF, AIP, RAC2, TPSB2, TNFRSF10B, OXTR, F2, SMPD1, CSRP2, BCL3, IFITM1, IL19, MYLK, MFN2, ANGPTL4, TPM1, NPPA

Column: oncotarget-07-73845-s002.xlsx-368_report-Unnamed_0
Caption: (UMSCC1, personal communication with the the Carey and Brenner Labs, publication in process; SCC25, **Dataset 1**)
Genes (21): FGFR3, IDH1, ABL1, AKT1, MET, IDH2, ALK, JAK2, BRAF, KIT, ERBB2, KRAS, CDK4, FLT3, EGFR, PIK3CA, AKT2, RET, HRAS, FGFR1, NRAS
